Source: Rummagene, which extracts columns of genes from supplementary tables. Genes are given as human symbols even where the study used another organism, and not in the table's order.

Genes (25): ARFGAP3, KMT2D, TMEM232, ATP9A, TMPO, HPSE2, CCNT1, RB1CC1, GPR39, ANO1, APOB, GRIP1, CITED2, PRDM1, APCDD1, ROBO2, PLPP4, STOX1, COL16A1, CACNG1, RBFOX1, NRXN3, UNC45B, ELMO1, TOP1MT
Column: 41598_2019_Article_43297.nxml--Closest_protein_coding_gene_kbp_distance

Paper: PMC6504931
